Paper: PMC12559565 (part 1 of 2)
Gene lists read by software from the paper's tables and supplementary files (Rummagene). Names were converted to human gene symbols, whatever the organism studied; row order is not kept.

Column: 12672_2025_Article_3673.nxml-Table_2-factor
Genes (9): ADGRF4 APOBEC3H BIN2 CCR7 DUOXA1 IFI16 MAP4K1 PILRA ZAP70

Column: 12672_2025_3673_MOESM3_ESM.xlsx-Sheet1-Table_S2_Differentially_expressed_genes_in_GSE56363_dataset_between_the_benefit_and_no-benefit_of_RT_groups
Genes (2390): A1CF A2M AAAS AAMP AARS1 ABCA2 ABCA7 ABCA8 ABCA9 ABCB7 ABCC10 ABCC11 ABCC3 ABCD4 ABCF1 ABCG2 ABITRAM ABRACL ABTB2 ACADM ACD ACHE ACIN1 ACKR1 ACKR3 ACOT7 ACOX2 ACSL1 ACSL4 ACSS3 ACTA2 ACTBL2 ACTR1B ACYP1 ADAM10 ADAM15 ADAM21 ADAM23 ADAM8 ADAMTS10 ADCY4 ADGRD1 ADGRL4 ADH7 ADISSP ADO ADRA2A ADSS1 AFG1L AGER AGO3 AHSA1 AIFM1 AJAP1 AKAP5 AKAP8 ALDH1A1 ALDH1L2 ALDH3B2 ALDH6A1 ALG10 ALG12 ALG2 ALPK3 AMPD1 AMPD2 ANAPC11 ANAPC16 ANG ANK2 ANKRD13B ANKRD13C ANKRD29 ANKRD34B ANKRD46 ANKS3 ANKS4B ANP32B ANP32D ANXA3 ANXA4 ANXA5 ANXA6 AOC3 AOX1 AP1B1 AP2A1 AP2M1 APAF1 APLNR APOD APOOL AQP6 AREG ARFGAP2 ARFGEF2 ARFRP1 ARHGAP10 ARHGAP21 ARHGAP5 ARHGEF16 ARHGEF18 ARHGEF2 ARID3A ARL2 ARL6 ARMC1 ARMC6 ARMCX5 ARPC3 ARPC5 ARRDC5 ART4 ASCC2 ASF1B ASPHD1 ASPN ASPNAT ASPRV1 ASS1 ASTL ATE1 ATF1 ATG2A ATG4D ATP13A1 ATP1B2 ATP5F1B ATP5IF1 ATP5MC2 ATP5MJ ATP5MK ATP5PB ATP5PD ATP5PF ATP5PO ATP6V0D1 ATP6V1B2 ATP6V1D ATP6V1G2 ATXN10 ATXN7L3 AUNIP AUP1 AVP AVPR1A B3GAT2 B3GNT2 B4GALNT4 BAAT BABAM2 BAG2 BAGE4 BAHCC1 BAIAP2L1 BANF1 BANK1 BARHL2 BASP1 BBLN BBS12 BCAR1 BCHE BCL3 BCL9 BCL9L BEND3 BEST2 BGN BHLHE23 BIK BLK BLM BLOC1S4 BLTP3B BMP6 BMP8A BOLA1 BOLA2B BOP1 BORA BPIFB2 BRAP BRD10 BRI3 BRME1 BROX BRSK1 BSCL2 BSDC1 BST1 BTBD1 BTBD10 BTBD16 BTBD2 BTBD6 BTBD8 BTG1 BTK BTLA BUB1 BUB1B C10orf67 C11orf24 C11orf52 C11orf68 C12orf60 C14orf93 C15orf61 C1QC C1S C1orf174 C1orf210 C1orf52 C1orf53 C20orf144 C20orf204 C20orf96 C21orf58 C2CD4A C3 C4orf33 C5orf15 C6orf15 C7orf57 CA11 CABP4 CABP7 CACNA2D4 CACNG1 CACNG3 CALCRL CALHM2 CALM2 CALML4 CALU CAMP CAMSAP2 CAPG CAPN2 CAPN6 CAPN7 CAPNS1 CARHSP1 CARMIL3 CARS1 CASP7 CASP8AP2 CATSPERZ CAVIN2 CBLN3 CBX3 CBX4 CBX6 CCBE1 CCDC102A CCDC106 CCDC12 CCDC122 CCDC125 CCDC14 CCDC146 CCDC178 CCDC28A CCDC68 CCDC77 CCDC85B CCDC87 CCDC89 CCL16 CCL19 CCL21 CCL24 CCL25 CCM2L CCN2 CCN5 CCNB3 CCNDBP1 CCNP CCS CCSER2 CCT2 CD14 CD163L1 CD180 CD19 CD200 CD248 CD27 CD300C CD37 CD38 CD4 CD40LG CD5 CD53 CD7 CD79A CD79B CD81 CD83 CDAN1 CDC25C CDC37 CDC42EP5 CDC45 CDC6 CDC7 CDC73 CDCA5 CDCA8 CDH11 CDH18 CDH5 CDHR2 CDIPT CDK20 CDK5RAP1 CDKL3 CDKN2AIP CDKN2C CDKN3 CDO1 CDPF1 CDR2L CDX1 CEACAM20 CEACAM5 CEBPE CEBPZ CEMP1 CENPA CENPK CENPP CENPU CEP55 CEP78 CEP83 CERCAM CERS4 CERS5 CETP CFAP107 CFAP36 CFAP47 CFP CH25H CHAF1A CHCHD1 CHEK1 CHKB CHMP1B CHMP6 CHN1 CHORDC1 CHRAC1 CHRFAM7A CHRNA6 CHST13 CHST3 CHST5 CHSY3 CIAO2A CIBAR2 CIMAP2 CISD2 CISD3 CIT CKAP2L CKM CKS2 CLCN5 CLDN15 CLDN18 CLEC11A CLEC16A CLEC1A CLEC3B CLPP CLPTM1 CLPTM1L CLSPN CLSTN3 CLTCL1 CLU CMC1 CMPK1 CMSS1 CMTM5 CNFN CNIH4 CNNM4 CNOT10 CNOT3 CNPPD1 CNPY4 CNR2 CNRIP1 CNTFR CNTNAP1 COA6 COA7 COG4 COL21A1 COL4A4 COL5A3 COL8A2 COLEC10 COPG2 COPS7A COPS7B COPZ2 CORO1A CORO1B CORO7 COX14 COX16 COX17 COX4I2 COX5B COX6A2 COX6B1 COX6C COX7A1 COX7A2 COX7B COX7C COXFA4L2 CPA3 CPNE1 CPNE2 CPNE5 CPQ CPSF1 CPT2 CPVL CPXM1 CPXM2 CPZ CR2 CRAT CREB3L1 CREB3L4 CRELD2 CRHBP CRHR1 CRYBA1 CRYGN CSAD CSF3 CSF3R CSK CSMD3 CST2 CST3 CST5 CST7 CSTB CTCFL CTIF CTLA4 CTNNBIP1 CTRB2 CTSD CTSG CTSH CTSK CTSV CTSZ CTU2 CTXN1 CUL7 CUTA CWC22 CWC27 CXCR3 CXXC1 CYB561A3 CYB561D1 CYBC1 CYC1 CYP2R1 CYP2S1 CYP7B1 CYTH1 CYTIP CYTL1 DAAM2 DAGLA DALRD3 DAND5 DAP3 DAPK3 DARS2 DAZAP1 DAZAP2 DBNDD1 DBR1 DCAF17 DCHS1 DCLK2 DCLRE1A DCLRE1B DCN DCP1B DCPS DCTN4 DDI2 DDN DDRGK1 DDX20 DDX27 DDX47 DDX55 DDX59 DEDD2 DENND5A DENND6B DEPDC4 DEPDC5 DERA DGKQ DHDH DHH DHRS9 DHX16 DHX35 DHX36 DHX38 DHX58 DIO3 DIPK1B DISP1 DIXDC1 DKC1 DKK1 DLGAP3 DLK2 DLL1 DLX4 DMRT1 DMRTA1 DMWD DNA2 DNAAF19 DNAJA2 DNAJB9 DNAJC2 DNAJC28 DNAJC9 DNAL1 DNASE1L3 DNM1 DNMT3B DOP1A DPAGT1 DPEP1 DPEP2 DPF3 DPP7 DPY30 DRC10 DRC12 DUOXA2 DUS2 DUSP12 DUSP23 DUSP4 DUSP5 DUSP9 DYRK1B DYRK4 E2F5 E2F7 E2F8 EBNA1BP2 EBP ECD ECI1 ECSCR EDC4 EEF1AKMT1 EEF1AKMT2 EEF2 EEF2KMT EFEMP2 EFNA3 EFTUD2 EGFL7 EGLN2 EHBP1L1 EHD3 EHF EI24 EIF1B EIF2AK3 EIF2B1 EIF2B2 EIF2B3 EIF2B4 EIF3A EIF3G EIF3H EIF4A3 EIF4G1 EIF6 ELF2 ELK4 ELOF1 ELP1 EMC7 EME1 EMILIN1 EML3 EMP3 EMX1 EN2 ENG ENPP2 ENPP7 ENTPD2 EPB41L3 EPC2 EPHA2 EPHX1 EPN1 EPOP EPS8L3 EQTN ERCC6 ERCC6L ERH ERLEC1 ERP27 ESCO2 ESRRA ESYT1 ETFRF1 EXD1 EXO5 EXOC2 EXOSC2 EXOSC9 EYA1 EZH2 F10 FAAH2 FAM111B FAM131C FAM161B FAM162A FAM167B FAM171A1 FAM222B FAM234A FAM241B FAM24A FAM3D FAM43A FAM47E FAM86B2 FAM89A FANCB FANCG FANCL FANK1 FARSA FASN FAT4 FBLN2 FBN1 FBP1 FBXL14 FBXL16 FBXL19 FBXL6 FBXO16 FBXO39 FBXO42 FBXO44 FBXW5 FCF1 FCGRT FCHSD1 FCMR FCN3 FEM1B FERMT3 FES FFAR2 FGD4 FGF10 FGF3 FGFBP1 FGFR4 FHIP1B FHL2 FHOD1 FHOD3 FIBIN FICD FILIP1L FIRRM FKBP10 FKBP11 FKBP14 FKBP2 FKBP8 FLI1 FLNA FLNC FLT3 FLT3LG FLVCR1 FMNL1 FMO2 FMOD FNDC11 FNDC4 FNDC9 FNIP1 FOXC2 FOXF1 FOXL2 FOXP3 FPGT FREM1 FRK FRMD1 FRMD5 FRMPD3 FRRS1 FRS2 FSD1 FSD1L FSHR FSTL3 FTSJ3 FUNDC1 FUT7 FXR2 FXYD1 FXYD7 FZD3 FZD8 FZD9 G6PC3 G6PD GAA GAB3 GABBR1 GABPA GAL3ST3 GAL3ST4 GALNS GALNT14 GALNT15 GALNT17 GALNT3 GALNT9 GALP GALR2 GALR3 GAR1 GAS6 GATAD2B GATM GBE1 GBGT1 GBP6 GCN1 GCNA GCNT1 GCNT2 GDI2 GDPD1 GEM GEMIN5 GEMIN6 GET3 GFRA4 GGACT GGCT GGN GGPS1 GID4 GIMAP5 GIMAP6 GIMAP7 GIN1 GIPC3 GJA4 GJB6 GLI4 GLIS2 GLMP GLRX2 GLRX5 GLT1D1 GLT8D2 GMDS GML GMPPB GMPS GNA15 GNAI2 GNB2 GNB3 GNG11 GNG5 GNG8 GNL2 GOLGA5 GOLGA8F GOLIM4 GP9 GPAA1 GPANK1 GPATCH1 GPATCH2 GPATCH4 GPC1 GPD2 GPIHBP1 GPKOW GPM6A GPM6B GPN1 GPN3 GPR108 GPR119 GPR12 GPR137 GPR137C GPR146 GPR153 GPR183 GPR32 GPR45 GPR78 GPRIN1 GPS1 GPS2 GPX1 GPX2 GRB14 GREB1L GREM1 GRHL2 GRHL3 GRK2 GRK5 GRM8 GSTA1 GSTA3 GSTA4 GSTA5 GSTM2 GSX1 GTF2E1 GTF2F1 GTF2H5 GTF3C1 GTF3C6 GTPBP10 GTPBP3 GTPBP8 GYPC GYPE GYS1 GZMK GZMM H1-1 H1-4 H2AC16 H2AC25 H2AC4 H3-4 H3C1 H3C10 H3C11 H3C12 H3C15 H3C6 H4C1 H4C11 H4C12 H4C13 H4C15 H4C16 H4C2 H4C3 H4C5 H4C6 H4C8 H4C9 HAAO HABP4 HACL1 HAND2 HAT1 HAUS2 HAUS8 HBA1 HBM HBQ1 HCFC1R1 HCN2 HCN4 HCRT HCST HDAC3 HDGF HEATR5A HECTD1 HECTD3 HELLS HELZ2 HENMT1 HES4 HES7 HEXD HEXIM2 HEY1 HGH1 HHEX HIGD1B HIPK3 HIRA HLCS HMGB2 HMGCS2 HMMR HMX2 HNRNPA2B1 HOGA1 HOMER2 HOMER3 HOXA4 HOXD9 HPCA HPCAL1 HPS6 HRC HSD17B14 HSF1 HSPA12B HSPB2 HSPB6 HSPBAP1 HSPE1 HSPG2 HTR2A HTRA1 HTRA2 HYAL2 HYOU1 IAPP ICAM3 IDH1 IDNK IDUA IFFO1 IFI27L2 IFI6 IFITM1 IFITM2 IFITM3 IFITM5 IFNA4 IFT172 IFT20 IFT25 IFTAP IGDCC3 IGFALS IGFBP4 IGFBP6 IGFN1 IGHMBP2 IL17B IL17D IL17RE IL19 IL1RAPL2 IL2RG IL33 IL4R ILDR1 INCENP ING2 INKA1 INSL6 INTS7 IPO4 IQGAP2 IQGAP3 IRS4 ISCA2 ISCU ISLR2 ITGA5 ITGB6 ITIH3 ITM2A ITPKB IVL JAG1 JAGN1 JARID2 JCHAIN JMJD6 JMJD7 JOSD2 JPH1 KANSL1 KARS1 KATNB1 KCNA3 KCNA5 KCNJ15 KCNJ8 KCNK1 KCNK5 KCNK7 KCNN3 KCNQ4 KCNQ5 KCNRG KCTD6 KDF1 KDM2A KDM4A KDM5C KDM6B KGD4 KIAA1614 KIF14 KIF15 KIF18A KIF18B KIF21B KIF23 KIF24 KIF2C KIF3A KIF5B KIFBP KIFC3 KLF14 KLHL11 KLHL13 KLHL17 KLHL25 KLHL33 KLK6 KLK9 KLKB1 KNOP1 KNSTRN KPNA3 KRABD3 KRT1 KRT13 KRT15 KRT222 KRT25 KRT3 KRT31 KRT32 KRT34 KRT5 KRT6A KRT6B KRT6C KRT73 KRT75 KRT79 KRT81 KRT85 KRT86 KRTAP4-11 KRTAP6-3 KRTAP9-4 KRTCAP3 LACTB LAMA2 LAMA5 LAMB3 LAMC1 LAMTOR1 LAMTOR5 LASP1 LCE1C LCE2D LCE3E LCE5A LCP1 LDAH LDB2 LDHB LDOC1 LEAP2 LEFTY2 LENEP LGALS3 LGALS9 LGMN LHB LILRA2 LIMD1 LIMS2 LIN54 LIPT1 LMAN2L LMBR1L LMF2 LMNB1 LPAR1 LPCAT3 LRCH2 LRFN5 LRIG3 LRMDA LRP3 LRRC3 LRRC32 LRRC39 LRRC4 LRRC40 LRRC45 LRRC4B LRRC61 LRRIQ3 LRSAM1 LRTM1 LSAMP LSM5 LSM6 LSP1 LTBP1 LTBR LTC4S LUM LURAP1 LY6E LY6H LY75 LY9 LYG1 LYL1 LYPD5 LYPLA2 LYSMD1 LYVE1 LZTR1 M1AP MACROD1 MACROH2A1 MADD MAF1 MAGED4B MAGEL2 MAGOH MALSU1 MANBAL MANEAL MANSC1 MAP1A MAP1LC3A MAP2K2 MAP3K12 MAP3K7 MAP4K1 MAP6 MAPK10 MAPK12 MAPK7 MAPK9 MARCO MAST3 MCM3 MCM6 MCM7 MCOLN1 MCRS1 MCUB MDN1 MED15 MED16 MED19 MED24 MED25 MED31 MED7 MEF2C MEIG1 MELK MEMO1 MEOX1 MEOX2 METTL2A METTL5 METTL6 MFAP2 MFAP4 MFN2 MFSD6 MGAT1 MGAT4B MGP MGST2 MICAL1 MICALL1 MICOS10 MIF4GD MIGA1 MIPOL1 MIS18A MITD1 MIX23 MLC1 MLF2 MLH1 MMD MMP17 MMP23B MMRN1 MMUT MNAT1 MND1 MNS1 MOAP1 MOB3A MORN1 MOS MOSMO MOSPD3 MOXD1 MPHOSPH10 MRC1 MRC2 MRPL1 MRPL14 MRPL16 MRPL18 MRPL21 MRPL39 MRPL50 MRPL51 MRPL58 MRPL9 MRPS14 MRPS16 MRPS18A MRPS18C MRPS24 MRPS25 MRPS27 MRPS31 MRPS35 MRTFA MS4A1 MS4A7 MSC MSH6 MSTN MT-ND6 MTF2 MTFMT MTFR2 MTIF2 MTMR10 MTPAP MTREX MUSTN1 MVD MVP MXRA5 MYB MYBPC2 MYCBPAP MYF5 MYF6 MYH13 MYL2 MYL5 MYL9 MYO3A MYO9A MYOD1 MYORG MYOT MYRF MYRFL MZF1 NAA25 NAA50 NAA60 NAALADL1 NAGK NAGLU NALF1 NANOS1 NAP1L2 NAP1L3 NAP1L4 NAPA NARS1 NAT1 NAT10 NAT2 NBL1 NBPF11 NBPF14 NBPF20 NCAN NCAPD3 NCAPG NCAPG2 NCAPH NCDN NCEH1 NCF4 NCK2 NCKAP1L NCKAP5L NCOA1 NCOA2 NCOR2 NDEL1 NDN NDST2 NDUFA12 NDUFA7 NDUFA8 NDUFAB1 NDUFAF3 NDUFAF8 NDUFB1 NDUFB10 NDUFB2 NDUFB3 NDUFB4 NDUFB6 NDUFB8 NDUFC1 NDUFS5 NEGR1 NES NET1 NEU2 NEURL3 NEUROG1 NFIC NFKBID NFXL1 NGB NHSL3 NID2 NIF3L1 NINJ1 NIT1 NKPD1 NKX1-2 NKX6-2 NKX6-3 NLK NME6 NODAL NOP10 NOVA2 NOXO1 NPC1 NPHP4 NPR1 NPR2 NPVF NPY1R NQO2 NR2C2 NRAS NRBP1 NRIP1 NRROS NRXN2 NSL1 NSMAF NSUN3 NT5C3B NT5DC2 NTNG2 NUCB1 NUDCD2 NUDT1 NUDT6 NUF2 NUMA1 NUP107 NUP133 NUP35 NUP54 NUP62 NUP62CL NUSAP1 NVL NXF1 NXNL1 NXT2 NYX OBP2A OCIAD1 OCIAD2 ODAD1 ODC1 OGFR OGN OIP5 OLFML1 OMP OPN1LW OPRL1 OPTC OR10A2 OR10G8 OR10H2 OR11A1 OR1L3 OR1N2 OR4D2 OR4X2 OR6K2 OR6M1 ORC3 ORM1 ORM2 OSR1 OTOF OTUD6B OVOL2 OXA1L OXER1 OXSM OXT P2RX1 P2RX2 P2RY10 P2RY14 P2RY8 P3H1 P3H3 P3H4 PABIR1 PABIR2 PABPC4 PAGE4 PALD1 PALM PALM2AKAP2 PAMR1 PARP2 PARVB PARVG PAWR PBX4 PCBP3 PCCA PCDH12 PCDH18 PCDH20 PCDHA8 PCDHB15 PCDHB4 PCDHB5 PCDHB6 PCDHGC4 PCED1A PCGF6 PCLAF PCOLCE PCP4 PCYOX1L PDCD5 PDE1B PDE6A PDE7B PDGFA PDGFB PDGFRB PDHA1 PDIA4 PDIA6 PDSS2 PDZD8 PECAM1 PEG3 PELI1 PELI2 PEMT PEPD PEX1 PEX11A PEX16 PEX26 PFDN6 PFN4 PGBD2 PGD PGF PHETA1 PHF1 PHOX2A PI16 PIBF1 PID1 PIEZO1 PIGS PIH1D1 PIH1D2 PIK3R6 PILRA PIM2 PIN1 PIP4P2 PITHD1 PITPNM1 PITRM1 PKD2L1 PKHD1L1 PKIB PKIG PKP4 PLA2G15 PLA2G6 PLAAT1 PLAAT3 PLCG2 PLCXD2 PLCXD3 PLCZ1 PLD2 PLEK2 PLEKHM2 PLEKHO1 PLEKHO2 PLIN3 PLOD1 PLOD3 PLP1 PLPP2 PLPP3 PLPP7 PLSCR2 PLTP PMP22 PMPCA PMVK PNOC PNPLA2 PNPLA6 PODN POLA1 POLB POLE2 POLE3 POLL POLM POLR2E POLR3F POP7 POR POTEF POU2AF1 POU2F2 POU3F2 POU3F3 POU6F1 PPFIA2 PPIB PPIP5K1 PPP1R12C PPP1R13B PPP1R14A PPP1R15A PPP1R15B PPP1R18 PPP1R35 PPP1R3D PPP2R1A PPP2R2A PPP2R5E PPP4C PPP5C PQBP1 PRAG1 PRAM1 PRB3 PRB4 PRC1 PRCC PRDM4 PRDM8 PREB PRELP PRF1 PRICKLE4 PRKAR2B PRKCSH PRKD2 PRKRA PRKX PRMT1 PROC PROCA1 PROK1 PRPF18 PRPF40A PRPSAP2 PRR12 PRR35 PRRC2A PRRT1 PRRT3 PRRX1 PRSS22 PRSS27 PRTFDC1 PRTN3 PSG6 PSMA4 PSMB4 PSMB7 PSMC3IP PSMC5 PSMD13 PSTK PTAR1 PTBP1 PTCD1 PTER PTGDR PTGDS PTGES2 PTH2 PTK7 PTMS PTP4A3 PTPA PTPDC1 PTPRA PTPRCAP PTPRK PTPRM PTPRN PTPRR PTRH1 PTTG1 PVRIG PZP QTRT2 R3HCC1L R3HDM4 RAB11B RAB23 RAB27B RAB37 RAB3C RAB3IL1 RAB40AL RAB40C RAB6C RABEP2 RABGGTA RACK1 RAD18 RAD21 RAD51 RAD51AP1 RAD51C RAD54L RALY RAMP2 RAMP3 RANBP17 RANGAP1 RAP2A RARRES2 RARS2 RASGRP2 RASGRP3 RASL10A RASL11B RBBP7 RBCK1 RBIS RBKS RBM12B RBM15 RBM26 RBM4 RBM48 RBMS2 RBMY1E RBP5 RBPMS RCAN1 RCN2 RCN3 RCSD1 RDM1 RELN REM1 RETSAT RFC5 RFTN1 RFWD3 RFX2 RFX5 RFX7 RGL2 RGN RGS17 RGS2 RHBDD2 RHBDD3 RHBDF1 RHBDL1 RHBDL3 RHCG RHOBTB3 RHOG RHOT2 RHPN2 RIDA RILPL1 RIMS3 RING1 RIOX1 RIPK1 RIPPLY3 RLBP1 RLIM RMI1 RMI2 RNASE6 RNASEH2A RNASEK RNASEL RNF187 RNF212 RNF24 RNF25 RNF39 RNF40 RNPEPL1 ROPN1 ROPN1B RPA3 RPL19 RPL27 RPL32 RPL35A RPL36AL RPL41 RPN2 RPP25L RPP38 RPRM RPS20 RPS24 RPS27L RPS6KB2 RPS6KC1 RPS8 RPUSD1 RPUSD2 RRBP1 RSPRY1 RTEL1 RTN4RL2 RTP3 RTP4 RUFY1 RUMY4 RUSC1 RUSC2 RUVBL2 RXRG RYR2 S100A13 S100A9 S1PR1 SACK1E SALL3 SAMD14 SAMD5 SAP30 SAPCD1 SARAF SAXO4 SBF1 SBK2 SBNO2 SCAF1 SCAI SCAPER SCCPDH SCG2 SCGB3A2 SCN1B SCRT2 SCUBE2 SCYL3 SDC2 SDCBP2 SDE2 SDHAF3 SDHAF4 SEC11C SEC16A SEC24C SELE SELENOH SELENOM SELENOW SELP SELPLG SEMA3C SEMA4A SEMA6C SEPHS2 SERHL2 SERPINE2 SERPINF1 SERPING1 SERTAD3 SESN3 SETD1A SETD1B SF3A2 SF3B6 SFMBT1 SFN SFPQ SFR1 SFRP4 SFSWAP SGCE SGK1 SGMS1 SGMS2 SGO2 SGSH SH2D3C SH2D6 SH3BGRL3 SH3TC1 SHANK3 SHH SHISA4 SHKBP1 SHOC2 SHROOM3 SHTN1 SIAH2 SIL1 SIPA1L2 SIRT2 SIRT4 SIRT6 SIRT7 SIT1 SIX5 SKA3 SKAP2 SKIL SLAMF6 SLC10A1 SLC10A2 SLC17A4 SLC17A9 SLC18A1 SLC22A12 SLC22A17 SLC25A14 SLC25A16 SLC25A18 SLC25A24 SLC25A41 SLC25A6 SLC26A2 SLC27A2 SLC27A4 SLC27A6 SLC2A14 SLC34A1 SLC35A4 SLC35B1 SLC35B3 SLC36A3 SLC38A9 SLC39A9 SLC3A1 SLC41A2 SLC41A3 SLC43A1 SLC49A4 SLC4A9 SLC5A11 SLC5A2 SLC5A3 SLC6A16 SLC6A17 SLC6A19 SLC6A9 SLC75A1 SLIRP SLIT2 SLX1A SLX4 SMARCB1 SMARCD3 SMC2 SMG7 SMG9 SMIM3 SMNDC1 SMOC2 SMOX SMPD1 SMR3A SMYD5 SNAI3 SNAP47 SNCAIP SNRPB SNRPE SNRPG SNURF SNW1 SNX7 SORBS3 SORCS1 SOX18 SOX30 SP4 SPA17 SPACA1 SPAG4 SPAG5 SPAG7 SPARC SPARCL1 SPATA17 SPC24 SPC25 SPEM2 SPMIP4 SPON1 SPRR1B SPRR2D SPRR2E SPRR3 SPRYD3 SPRYD4 SPSB2 SPSB4 SREBF2 SRGAP2C SRM SRSF9 SS18L2 SSX2IP ST6GALNAC3 ST6GALNAC5 ST8SIA1 STAB2 STAG1 STAMBPL1 STAP1 STARD7 STAT6 STIL STIM1 STMN1 STMP1 STPG2 STRADA STRN4 STT3A STUB1 STX2 STX5 SUCLG2 SULT1A2 SUPT3H SUPT5H SUPV3L1 SURF1 SUSD1 SUSD6 SV2B SV2C SYCE2 SYMPK SYNDIG1 SYNE3 SYNPR SYT17 SYT8 TAAR2 TACC3 TAF10 TAF12 TAF13 TAF1A TAF6 TAFA5 TAMALIN TANGO6 TAPBPL TARS2 TAS2R4 TAX1BP3 TBC1D10B TBC1D17 TBC1D26 TBC1D3 TBC1D31 TBC1D4 TBCE TBL1X TBL1Y TBL3 TBX2 TC2N TCEA2 TCF20 TCF21 TCL1A TCN2 TDP1 TDRD7 TEDC1 TEDC2 TEK TEKT4 TERF2 TESPA1 TEX10 TEX30 TEX38 TFAP2A TFDP3 TGFB1I1 TGFBR1 TGIF2 THAP10 THAP11 THEM5 THOC1 THOC3 THUMPD3 THY1 TIAL1 TIE1 TIGD5 TIMCC TIMM13 TIMM17A TIMM44 TIMM9 TIMMDC1 TIMP1 TIPIN TK1 TKTL1 TLCD5 TLR10 TLR9 TM2D1 TM4SF18 TM9SF1 TMA16 TMC7 TMEM100 TMEM106C TMEM115 TMEM119 TMEM125 TMEM156 TMEM175 TMEM176B TMEM179 TMEM191B TMEM198 TMEM200B TMEM214 TMEM222 TMEM255B TMEM266 TMEM273 TMEM42 TMEM51 TMEM63B TMEM65 TMEM74B TMEM94 TMF1 TMIE TMOD3 TMSB4Y TMX1 TNFAIP1 TNFAIP2 TNFRSF13B TNFRSF17 TNFRSF18 TNFRSF1B TNFRSF4 TNFSF14 TNIK TNR TNS2 TOM1 TOMM20L TOMM40L TOP3B TOPBP1 TOPORS TOR1A TOR1AIP2 TP53INP1 TP53INP2 TPGS1 TPP1 TPRA1 TPRKB TPSAB1 TPSD1 TPSG1 TPST1 TRAFD1 TRAIP TRAPPC1 TRAPPC10 TRAPPC13 TRAPPC14 TRAPPC2B TRIAP1 TRIM24 TRIM28 TRIM56 TRIP10 TRIP4 TRIT1 TRMT10A TRMT2B TRMT5 TRMU TRNT1 TRO TROAP TRPC4 TRPC4AP TRPC6 TRPM5 TRPV6 TRRAP TSC22D3 TSHZ3 TSKU TSLIG1 TSPAN11 TSPAN18 TSPAN7 TTC1 TTC22 TTC32 TTK TUBA1B TUBA3C TUBG2 TUBGCP6 TUT4 TVP23B TWF2 TWIST2 TXNDC5 TYMS TYSND1 UBA5 UBALD2 UBAP1 UBASH3A UBE2M UBE2T UBE4B UBL5 UBL7 UBTD1 UCHL1 UCKL1 UCN UCN2 UFD1 UGT1A8 UMOD UMPS UNC119 UNC50 UPF1 UPF2 UQCC6 UQCRB UQCRC2 UQCRQ URB2 UROD USP1 USP12 USP16 USP17L2 USP20 USP27X USP43 USP45 USP5 USP51 USP8 UTS2R UVRAG UXS1 VAMP1 VAMP8 VASP VCAN VGF VHLL VPREB3 VPS16 VPS25 VPS36 VPS37C VPS9D1 VRK1 VRK3 VSIG1 VSIR VWA5B2 VWA7 WARS2 WASL WBP11 WDR45 WDR46 WDR59 WDR75 WDR76 WDR83 WDR93 WDSUB1 WFDC3 WFS1 WNT1 WNT5A WNT5B WWC1 XIAP XIRP1 XK XPO5 XRCC3 XRCC4 XRCC5 XRN2 XYLT2 YAE1 YBX2 YEATS4 YIF1B YPEL5 YY1AP1 ZBTB16 ZBTB25 ZBTB3 ZBTB32 ZBTB48 ZBTB49 ZC3H18 ZC4H2 ZCCHC10 ZCCHC24 ZCCHC8 ZCRB1 ZDBF2 ZDHHC23 ZDHHC8 ZEB1 ZEB2 ZFAND1 ZFAND6 ZFAT ZFHX2 ZFHX4 ZFP3 ZFP36 ZFP62 ZFP69 ZFPL1 ZFR2 ZFYVE19 ZFYVE27 ZHX1 ZHX2 ZMAT3 ZMYM4 ZNF124 ZNF132 ZNF14 ZNF16 ZNF165 ZNF169 ZNF180 ZNF182 ZNF200 ZNF205 ZNF230 ZNF250 ZNF268 ZNF284 ZNF296 ZNF335 ZNF33B ZNF354B ZNF354C ZNF358 ZNF366 ZNF385A ZNF385D ZNF414 ZNF423 ZNF439 ZNF512B ZNF513 ZNF519 ZNF521 ZNF555 ZNF569 ZNF570 ZNF572 ZNF576 ZNF580 ZNF581 ZNF605 ZNF619 ZNF620 ZNF621 ZNF660 ZNF668 ZNF669 ZNF670 ZNF684 ZNF703 ZNF707 ZNF713 ZNF718 ZNF721 ZNF740 ZNF747 ZNF771 ZNF773 ZNF778 ZNF780B ZNF80 ZNF830 ZNF84 ZNF843 ZNRF2 ZRSR2 ZSCAN10 ZSCAN20 ZSWIM5 ZSWIM9 ZWILCH ZWINT ZXDA ZYG11A ZYX
